Gene lists read by software from the paper's tables and supplementary files (Rummagene). Names were converted to human gene symbols, whatever the organism studied; row order is not kept.

Genes (5): RPE65, RPGR, PDE6B, USH2A, CERKL
Column: main.nxml--Affected_Gene
Caption: device (Okuvision GmbH, Kusterdingen, Germany). The genetic mutation was known for all 6 participants (**Table 1**)  Clinical DetailsUSH2APDE6BRPE65RPGRCERKL

Paper: PMC5818267
